Source: Rummagene, which extracts columns of genes from supplementary tables. Genes are given as human symbols even where the study used another organism, and not in the table's order.

Genes (1537): LIN7A, PSD3, ATIC, ALDH2, TIMM50, RYR2, GOLGB1, DST, PIN1, CSNK2A3, RPL38, EPS15L1, RGS19, ATP5F1B, EEF1B2, PDE8A, GNL1, SORBS2, STK39, LMNB2, KLC1, ELAVL3, IGSF21, NDUFB11, FABP7, STXBP5, YARS1, TBK1, EEA1, PABPC1, LRRC7, TCP1, GPRC5B, WDR48, FN3K, RASAL1, RAB11B, RALGAPB, WASF3, DNM3, ATAD1, RGS7, LANCL2, PPP2R5E, CYB5R3, WASF2, PPP1R21, EEF2, STX6, FAM120C, PRDX2, ATP1A2, SH3GL2, YES1, WDR91, ARHGEF2, SRC, ABHD16A, GPR158, UBL4A, ALDH7A1, ENO1, RAB1B, SNTB2, ARRB1, MAL2, CBR1, DYNC1H1, PALM, PIP4K2B, ALDOA, ACOT7, YWHAH, UFL1, KRAS, ROCK2, CA1, ATP5PB, ADAM22, SH3GL1, PRKRA, CAPG, ACTR2, SYN2, CHCHD6, CACNA2D3, ATP5MF, CHMP1A, RTN1, NCDN, ANXA1, ANK1, HSPB8, DDOST, KIF21A, DOCK4, FXR2, TAOK2, RAB3B, RIC8A, ANXA6, OGDHL, ARHGDIA, NAV1, CFL2, ATXN10, CYRIA, SNTB1, RAB3C, SGSM1, PTK2, PAM16, DMD, TOM1, RAB5C, PLCB1, FMNL3, UBE2M, TPP1, GFAP, MYO1D, PAK1, DLG4, RAB3GAP1, BEGAIN, GNPAT, PRDX5, DYNC1LI2, ALDH5A1, CACNA2D2, COX6C, PLEKHA5, PDPK1, AP3S1, GABBR2, STIP1, STOM, PEBP1, LDHB, HSP90AB1, AP2M1, RPH3A, TBC1D24, OMG, LY6H, RPL7A, RALA, GRM2, PGK1, SFXN3, CYRIB, MAPRE1, DAB2IP, ARF5, TTC7B, CSNK1A1, ARHGAP35, SLC25A12, PDCD6IP, DOCK1, HSPA2, EXOC5, PHLDB1, LONP1, SLC27A1, GAS2L1, RAB1A, GABRA4, CDH10, VPS18, PLPBP, SYNPO, MYL6B, KIF5C, HAPLN2, STX16, LGI1, DNM1L, LMO7, DARS1, TJP2, KCTD16, TPM4, CCT4, PHACTR1, GNG2, CCNY, RRAS2, SLC4A4, MDH2, LCP1, CS, CYTH3, BCL2L13, VPS35, DHX15, ARHGEF7, NEFH, HSPA8, CNTN2, LETM1, OPCML, OPA3, PDXK, OPA1, RAC1, NIPSNAP2, CYCS, DNAJB2, MAPK8IP3, ARHGAP1, SRGAP3, ANKRD24, EEF1A2, NECAP1, CTNNB1, AMER2, ABCD1, UQCRC1, DYNLL1, CALCOCO1, MTCH2, RPL18A, ROCK1, SRPRB, NPTN, DAAM1, SLC27A4, AKR1C2, DYNLL2, ATP6V1H, SSR3, DMTN, ABCF3, TACC1, PCLO, CAPZB, NDUFB7, SEPTIN4, MYCBP2, CACYBP, KBTBD11, GAK, SNTA1, TUBA4A, MAP6, FARSB, ARHGAP26, GAP43, CNDP2, CLU, GDAP1, GPD2, NUMBL, FKBP8, RAB4B, BCR, ACLY, GAS7, ATP2A2, NINJ2, DCX, RASGRF2, IQSEC1, TBCD, MYO5A, EXOC4, ATP12A, RPS15A, ETFB, HMOX2, EFHD2, CAMK2D, LANCL1, AFDN, PDE4B, WDR1, CAMK2A, IDH3A, RIMS1, EEF1D, NDUFB10, AARS1, PRODH, SH3PXD2A, SLC25A4, CAMK2G, ATP1A1, COASY, COX6B1, DNAJA1, FSCN1, PPFIA1, SIRPA, USP9X, DLGAP2, ATP5MG, CAPZA2, CORO1C, GNAI1, PTPRT, AFG3L2, RPS25, PIP4K2A, LIN7C, MT-CO2, ATP2A1, SYP, SH3GLB2, YWHAE, MSN, GNG12, GDI2, FKBP1B, ESYT2, RDX, TJP1, PDIA3, ALDH4A1, DGKB, HSPA4L, NCKAP1L, WFS1, TUBG2, HSDL1, AGK, PYCR2, ALDH6A1, PYGB, CRAT, ESYT1, RPL10, SEC23A, IMMT, AQP1, SRCIN1, KIF5B, GPSM1, STX4, TLN2, EMD, CCDC22, SYNE1, DMXL2, MINK1, SEC13, TNR, AK3, ELMO2, EXOC1, ASAP1, RIN1, CC2D1A, GRK6, PSMD2, PRKCA, RAP1GDS1, LRP1, TRIM3, CCT7, STX7, NEFM, RPL8, GSTM2, SFXN5, MRAS, MAP4, VCL, NDUFA5, NPEPPS, VDAC2, EXOC2, PPP3CA, SLC4A1, BLOC1S2, UBA1, WASHC5, AHCY, ACTN1, HSDL2, TOMM20, SSBP1, PRPS1, PADI2, SYN3, PDXP, RPL7, MYO1C, UBE3B, GRIA4, ABI1, KGD4, HSPA4, SNX6, HSPA6, RBX1, PRKDC, PKP4, DPYSL2, SNX2, SEC22B, GNAS, MACF1, SYT5, ACACA, NDUFB4, FBXO2, ATP6V1B2, PSMC1, MLEC, COQ10B, PLXNA2, IMPA1, VPS33A, IRGQ, CKAP4, PPP1R9A, MARK2, RAB5B, VIM, BCAN, TRAF3, AIFM1, LRRC47, HPCA, CORO1A, DLD, MYH11, ATP1B2, AP2A1, ARHGAP21, SBF2, RAB7A, GLG1, EEF1A1, SORCS2, PDE1A, PGM2L1, PPIB, RPL19, NCKAP1, EHD1, EPHA4, TSC22D4, SLC3A2, C2CD4C, YWHAB, ROGDI, SBF1, CASK, CA2, FAM81A, NRXN1, EXOC6B, TAGLN3, SND1, ATP9A, CAP1, CYTH2, SGCD, AP3S2, EIF4A2, COX4I1, CSNK1E, SYNJ1, PLXNA3, UBR4, SYNCRIP, RHOG, SNX27, CEND1, MAP2K1, NT5E, LGALS8, SNX12, GPX4, SKIC2, RPS5, PTN, PFKP, PPP1R12A, DNAJC6, IPO5, EPB41L1, PRDX1, SCFD1, FMNL1, SFXN1, OLFM1, CRTAC1, MAP7D1, ATP6V1A, TAGLN2, KIAA1217, EPRS1, ABR, ARC, PLEKHA6, GCN1, ATP13A1, GOT2, SCIN, ARPC4, CYFIP1, ALDH16A1, CKMT1A, KIAA1549, CDK5, KALRN, MACROD1, NFASC, RALGAPA1, PEX2, TRAPPC3, NDUFS1, DCLK1, HTT, SHANK1, ATL1, GABARAPL2, GRIA3, CCT3, NAPA, CAP2, TMED10, GNG7, DOCK5, DIP2B, RPN2, MPO, PEX10, LIMCH1, CACNA1A, CAND2, SLC12A2, NRAS, ADD1, CISD1, DLGAP1, CAND1, JUP, DNM1, KANK2, ACTR1A, PRKAR2B, EDARADD, MADD, CSNK2A2, FBXO41, FAU, ATP5F1A, STAT1, MAPK3, GLOD4, KIF17, CMPK1, LYN, TNPO1, ENO3, ACOT8, RASA3, GPC1, LRRC59, KIAA0513, CYLD, CNTNAP2, SV2A, RTN4RL2, APOL2, TRAPPC9, DNAJB6, DPYSL4, HADH, BAIAP2, CDK18, ACOT13, STK38L, DCTN3, DOCK2, REPS2, MAOA, ATL2, DYNC1I2, GNB2, UBXN6, RAB10, DBT, CBR3, PTPRZ1, FYN, LRRC8A, RPL12, GPX1, PHB2, AKR1C1, USO1, EXOC7, UQCRB, ATP2B3, FLOT2, KIF2A, FKBP4, COG3, NHERF2, G3BP2, UQCRC2, AGL, ELFN2, STXBP1, PLD3, CDH2, UGP2, UBE3C, ATP6V1D, MAP1A, AMPD2, CDK5RAP3, SCCPDH, NDUFS2, FABP3, ARF6, SLC25A5, RPL13, COPA, PACS1, VPS11, DPYSL3, MTHFD1L, VCAN, EIF2S1, DPP6, TUFM, IPO7, EPB41L3, PYGM, AGAP2, ATP5MK, DSP, ATP5ME, NAP1L4, GRIN1, NME1, PNKD, MTSS2, THY1, SHTN1, LSAMP, AKR1A1, SDCBP, SLC25A1, LMTK3, CA4, PDK3, SLC25A11, OGT, HSD17B4, PFN2, IQSEC3, CTNNA1, DCTN4, HK1, PLP1, CLIP1, ACSL3, RPS3, SLC25A13, ATP6V0A1, VPS45, C3, CRYAB, AP2A2, SLC1A3, GDI1, KIF2C, ARPC3, DCTN1, ANXA11, GNA11, PRKACB, DNAJC11, NCALD, ATP6V1C1, SUCLA2, GSTO1, ATP6V0D1, SEC31A, NDUFS6, FIS1, GPI, ERLIN1, RAB35, ANK3, RAB6B, SCRIB, DECR2, DBN1, MTCH1, RPL29, PCMT1, ALDH3A2, SNX1, CLTA, RAB8B, ENPP6, FKBP15, VARS1, AHSA1, ADD3, CCDC93, HDAC11, RHOA, GAPDH, NDUFB8, DLGAP4, MBP, EHD4, ATP6V1E1, CDH13, ABHD12, ACBD5, ABI2, NOMO1, DUSP3, GLS, GSTM3, RPN1, MOGS, ENO2, ABLIM2, GSK3B, HSPA12A, B3GAT3, CDKL5, AUH, FGB, IGSF8, PARP1, TUBG1, LLGL1, LPCAT4, RFTN1, PC, GNB1, ATP6V1F, CDH4, HIP1, KIF5A, AHCYL1, EVL, MYH10, TPM3, NSFL1C, SIRT2, ATP5F1C, ARFGAP2, RPL4, PEX5, PRAF2, GNA13, CARMIL1, PPFIA4, XPO7, GJA1, NCAM1, RAB14, TSC2, PKM, PRMT5, STRN4, TMOD1, DOCK9, DIRAS2, ACTN4, MTARC2, PSMD11, PLCL2, USP5, WNK1, KCTD12, ABCD3, ERLIN2, NDUFA7, MAP6D1, TOMM70, PLPP3, RAP1A, EMC4, YWHAG, QDPR, CCT8, VPS4A, APOO, PNPLA6, CIT, SVIP, HNRNPK, PPP1CB, ARHGAP23, HSPB1, RPL3, BAG3, NBEA, DLG2, IQSEC2, PRRT1, CYC1, EMC2, MTX1, CNP, AGPAT5, GNB5, LRRC57, CADM4, SCRN1, SEPTIN11, LYNX1, SEPTIN9, SEPTIN5, C1QBP, SUCLG1, RPL13A, CYBRD1, CYB5R1, VAPB, VCP, GLIPR2, NLGN2, RASAL2, PLXNA4, ACTN2, KIF2B, SHMT2, SLK, VAMP2, HOMER1, PPFIA2, RAB6A, AK5, ATP8A1, SIPA1L1, CNKSR2, CD59, RHOB, VPS53, TPPP, HSPA9, FLNA, CORO1B, LRSAM1, LDHA, BRSK2, MAP1LC3A, GSN, RYR3, PRR7, PDE2A, SNX5, IARS1, NRCAM, CHMP1B, TUBA1B, NDUFA10, HADHB, PGAM5, SORBS1, FLII, MAP2, OGDH, PYCR3, SH3GL3, APOOL, ABLIM1, PLCB4, TOLLIP, RPS14, SPTAN1, COXFA4, GRK2, STUB1, CHL1, SKIC3, VTI1B, APOE, MYH14, SACS, NCAM2, NEO1, PREX1, NDUFA2, STX12, LRRTM4, SNPH, STRN, NDRG2, ATP6V1E2, PMVK, VAMP3, CPT1A, GNG3, AP3D1, CTNND2, ITSN2, HSPD1, FLOT1, LRRC40, GRIA2, GRM5, GABBR1, ARPC5L, HIBCH, LIMA1, ATP5PD, RRBP1, RAB21, ACSL6, BSN, RPL11, NDUFA9, ACYP2, ABLIM3, CACNG2, FSD1, PEX3, HIGD1A, PSMB6, PPP2R5D, PHGDH, DHX30, SEPTIN8, EPB42, RPL23A, DNAJA3, QKI, UPF1, PTPN23, GNAZ, HADHA, EEF1G, TMOD2, LRPPRC, GNAO1, XPO1, MARK4, PLCD3, MARK1, DOCK3, SNAP91, RAPGEF4, PPP1R9B, CACNA2D1, PPFIA3, MYO1F, RPL6, CSE1L, HNRNPA1, HSPA5, RPLP2, PFKM, MYL6, HCK, CAD, NPTX1, VAC14, ATAD3A, AIP, EPX, CYFIP2, PPP1CC, MCCC2, NDUFA13, TCP11L1, TMEM126A, GNAI2, NPM1, ICAM5, EFR3A, EPDR1, USP14, BAG5, PRMT8, SYT1, CLTC, PEX11B, SEPTIN7, ACKR1, C1QTNF4, SNX3, OLFM3, ATP2B1, AP1S1, BAG6, PCBP2, SEPTIN10, TBC1D17, RPS8, RAB18, ARFGEF2, ADGRB1, ANXA2, SAMM50, SLC1A2, GNAQ, AAK1, RPL24, DDX6, TRIM2, CACNB3, ELAVL4, ARPC1A, RANGAP1, PGAM1, ARL8B, AMPH, DES, AGAP1, PDHB, NDEL1, ATP2B2, CDC42, APPL1, IQGAP1, PLLP, SPTB, NDUFV1, NDUFB9, COX5B, PFKL, CLTB, ANK2, PDIA6, ERBIN, PSMD7, RAB3GAP2, L1CAM, TBCB, RPL10A, PTPRF, EXOC3, TFAM, RAPGEF2, RPS16, DLGAP3, NAPG, RPL27A, EHD3, MTHFD1, CEP170B, SYNM, TXNL1, PURA, VPS29, TOMM34, DYNC1I1, ATP2B4, GSTK1, KPNA1, CCT6B, PGD, CFL1, SLC25A46, TRPV2, TKT, CDC42BPA, FH, OLA1, APPL2, CHCHD3, RPS13, HAPLN1, ENAH, NDUFV2, LIN7B, EZR, SFN, CORO2A, TALDO1, RPS3A, RPS18, EPPK1, CNTN3, RPS20, PAICS, RELCH, RPS28, PABPC4, BIN1, DOCK10, ANXA7, PPIA, DNM2, ATP1B1, CRKL, OXCT1, PPP1CA, PTK2B, RHOT1, ACAA1, CAMSAP1, DNAJC13, C2CD5, AP3B2, POMGNT2, PHYHIP, CAMK2B, MPP7, NRN1, KCNQ2, INPP5A, VTA1, WDR7, PURB, INF2, CAMKK1, SESTD1, CCT2, STRAP, MVP, COX7A2L, RAB11FIP5, CAPN1, VPS16, GGA3, FRYL, RIMBP2, WNK2, RHOT2, MOG, PLEKHA1, PRDX6, SGIP1, DYNLRB1, WIPF2, MLF2, PRKAR2A, RTN3, DMWD, PPID, SLC2A1, HGS, KLC2, MYO1B, DNAJC19, PIP5K1C, STX1B, AP1G1, DDX5, SYNGAP1, LINGO1, SHANK3, ARHGAP33, PITPNA, RPL35, GUK1, UBE2V2, AP2B1, SYNGR3, BASP1, GFRA2, CCDC127, SPECC1, PLXNA1, PTPRS, GNA14, RAB13, AIFM3, RAP1GAP, KIF1A, NDUFA12, RAP2C, CTNND1, TOMM40L, WDR47, NNT, CLIP3, SLC25A3, PFN1, AP1B1, NT5C1B, RAPGEF6, AKR7A2, VAPA, NRXN3, CKB, HSPH1, RPL14, TRIO, ATP6V1G1, PRKAR1A, SNX9, CAPZA1, VPS13A, CLASP1, BLVRB, WASL, DYNLRB2, CHMP4B, HSP90B1, APC, GPRIN1, DOCK7, GLUL, ACSL4, PCDH1, EPB41, CRYM, EXOC6, HSP90AA1, FASN, CASKIN1, ANKS1B, CDC42BPB, PDHX, MAPT, KIF3A, SST, STX1A, TRIM32, BCAS1, ARCN1, CSRP1, EMC1, RPS2, CCDC124, KIF20B, TNC, AP3M2, DCLK2, CST3, EFR3B, KARS1, UBE2N, DCTN2, DYNC1LI1, CACNB1, VPS41, AP3B1, DAAM2, TPM1, YWHAZ, GRIN2A, MCCC1, SLC17A7, NDRG1, RUFY3, VDAC1, ACTN3, STOML2, BSG, GLUD1, ARHGAP44, CCT6A, FGG, FAAH, FGF2, HECW1, DDX1, PACSIN1, PALM2AKAP2, TARS3, NAPB, NEFL, DSTN, HIP1R, NDUFB6, TSG101, PSD, BCKDK, GDAP1L1, DLST, AHNAK, CORO2B, YWHAQ, GNB4, DAD1, GRIN2D, ADGRL1, DCAKD, PRKCB, AK1, EIF4G1, NSF, MAPRE2, VAT1, VCPIP1, SLIRP, ERC2, HOOK3, CHMP6, LRRTM3, PPP3CB, TUBB4B, HAX1, BRSK1, NT5DC3, PTPN11, LMTK2, SLC25A18, DPM1, VPS39, CD9, GABRA1, OXR1, RMDN3, ABCD2, PACSIN2, ARPC2, HNRNPM, ALDOC, G6PD, TRAP1, MPP1, VSNL1, RPL17, LIPE, USP15, MAPRE3, MYO18A, GIPC1, BAALC, ANKFY1, APOD, CSNK1D, SCD5, EXOC8, CTNNA2, GNAI3, GSTP1, LASP1, CAMKV, AASDHPPT, MAGI2, PARK7, MPP2, RAPH1, CCT5, BDH1, ATP1A3, SLC25A6, HSPA1L, DDX3X, FMN2, CCDC92, AKAP12, ACAP2, SEPTIN6, PPP2R1A, HSD17B12, PKN1, FARP1, GRIN2B, CTBP1, UCHL1, WDR37, SEC24C, SRPK2, PLPPR4, CDC42EP4, GRIA1, MICU3, ATP8A2, WASHC4, MYO6, UBE4A, ACO2, COX5A, NDUFS3, CPNE5, CRIP2, C1QC, ATP5F1D, ATP5PO, CAMKK2, ADGRL3, EMC8, MAPK1, ACAT1, LZTS3, CRYZ, RARS1, UBC, GOT1, PLCD1, DTNA, HDLBP, SNAP23, VGF, RPS27, MDH1, EIF3C, MFN2, RPLP0, ATP1A4, RPS26, MTDH, HECW2, MARCKSL1, RPS19, SEPTIN3, EIF2AK2, CACNB4, KCNAB2, SYT11, SPTBN4, ACTR3, PTPRD, DNAJA2, ATP4A, SLC25A22, ADD2, KTN1, RAB15, VPS52, TUBB2A, TAOK1, NUDCD2, KPNB1, KCTD8, WASF1, ASTN2, SAR1A, CKAP5, FTH1, ACP1, RTN4, RPL36, PSMD14, SPIRE1, RPS17, NIPSNAP1, ANXA5, DLAT, DLG3, UNC13A, DDAH1, AP1M1, POR, RPS11, PPP1R7, GAPVD1, PRKCE, CTTN, RAB5A, EPB41L2, MAG, SYT7, MAOB, TWF1, RAB3A, CLIP2, ALDH1L1, SYN1, PLCG1, RPL9, SNAP25, CPNE6, MYH9, HACD3, COPG1, PANX2, SACM1L, NCKIPSD, PDHA1, FDPS, SLC8A2, DNAJB1, HOMER2, SNX4, PLEC, DLG1, CLASP2, ARF3, PPIL1, SRI, PRPH, REEP5, CNTN1, VPS8, VDAC3, TLN1, LAP3, NCAN, GRHPR, PBXIP1, LGI3, ADAM23, ERC1, CADPS, AQP4, CAPN5, NRGN, ACTR1B, IDH2, CRMP1, NEGR1, DDX17, ITSN1, FMNL2, STK32C, MTMR1, NME3, SLC25A31, ARL8A, STXBP3, AGAP3, ARF1, SHANK2, SEC14L2, PEA15, RPL30, DBNL, FARSA, PCCA, SLC12A5, PCBP1, SLC6A1, TUBB3, GIT1, DNAJB4, ECI2, NDUFS7, TUBA1A, HARS2, MYO1E, TUBB2B, TPI1, GPHN, TOM1L2, NEBL, DECR1, AP2S1, CNTNAP1, ATP6V1G2, INA, ABCB8, PHB1, PLXNC1, PI4KA
Column: pone.0046683.s001.xlsx-Table_S1-Gene_h

Paper: PMC3465276 (part 6 of 6)
